Source: Rummagene, which extracts columns of genes from supplementary tables. Genes are given as human symbols even where the study used another organism, and not in the table's order.

Genes (13): SLC7A14, SLC7A7, SLC7A4, SLC7A5, SLC7A2, SLC7A9, SLC7A13, SLC7A8, SLC7A3, SLC7A6, SLC7A10, SLC7A11, SLC7A1
Column: 41598_2025_34723_MOESM1_ESM.xlsx-SheetName-Unnamed_1; 41598_2025_34723_MOESM2_ESM.xlsx-SheetName-Unnamed_1; 41598_2025_34723_MOESM3_ESM.xlsx-SheetName-Unnamed_1; 41598_2025_34723_MOESM4_ESM.xlsx-SheetName-Unnamed_1; 41598_2025_34723_MOESM5_ESM.xlsx-SheetName-Unnamed_1

Paper: PMC12865201
